Paper: PMC13751606
Source: Rummagene, which extracts columns of genes from supplementary tables. Genes are given as human symbols even where the study used another organism, and not in the table's order.

Column: 41536_2026_496_MOESM2_ESM.xlsx-In_vitro_Kinome-Kinase
Genes (217): AXL, TGFBR2, PLK1, TESK2, PIM3, FGFR3, IGF1R, CSNK2A2, RET, IRAK1, EGFR, EPHA3, DDR2, FYN, EPHA5, PAK5, TNIK, CHEK2, FER, MAP2K6, MYO3B, NEK5, RIPK4, NTRK2, CAMKK1, CSK, CLK2, WNK1, LRRK2, TEC, RAF1, BRAF, MARK4, DAPK2, MAP3K3, PHKG1, RPS6KA1, SYK, KSR1, EPHA7, CAMK2A, TYK2, CLK3, DCLK1, PASK, NTRK3, RPS6KA2, PLK2, SIK2, BRSK1, NLK, RPS6KA3, MAPK9, EPHA4, SGK2, GRK3, NEK11, TSSK2, NEK4, MAP2K3, MELK, MAP3K6, ITK, CAMK1G, MAP2K7, JAK2, TNK2, SIK1, WNK3, TAOK1, HIPK1, DMPK, SRMS, BMPR2, NEK1, MAPK8, DAPK1, CHEK1, PRKCA, LIMK2, PRKCD, PAK4, ROCK1, EPHA8, TNK1, GSK3A, GRK1, PIM2, MKNK2, TLK2, ROCK2, GRK5, WNK2, MARK3, FLT3, TTBK1, TLK1, PLK3, MASTL, MAPK10, HIPK4, ARAF, AKT2, SBK1, CLK4, LCK, MAPK3, MAP3K2, NEK3, MAP2K4, PTK2B, FGFR4, GRK6, STK11, NEK9, NEK6, EPHA2, VRK2, DSTYK, PAK2, ZAP70, GRK4, MAP2K5, HCK, CAMK1D, LATS1, STK16, TTBK2, MAPKAPK2, EPHB2, DYRK4, STK26, GRK7, INSR, AKT3, AKT1, NEK7, ALK, NTRK1, DYRK3, SIK3, CAMKK2, TXK, DDR1, PRKCG, MAK, FGFR1, PDGFRA, GRK2, KSR2, MAP3K21, BTK, PRKX, MUSK, MYO3A, PDGFRB, CSF1R, MAPKAPK3, MAP2K2, CAMK4, NEK2, LATS2, NIM1K, PRKACB, JAK1, BRSK2, CDC42BPG, BLK, LIMK1, DYRK2, GSK3B, SNRK, PTK6, MKNK1, ABL1, MAST3, TESK1, FGR, TBK1, SGK1, STK33, HASPIN, PAK3, HIPK3, EPHB3, ULK1, SRPK1, PAK6, ULK3, PIM1, VRK1, MAP3K1, IRAK4, CAMK2G, CSNK1G2, CLK1, MAP2K1, HIPK2, WEE1, EPHA6, SRPK2, CAMK2B, EPHA1, MYLK3, MYLK4, EPHB4, JAK3, DYRK1B, RIPK2, ULK2, DCLK2, EPHB1, LYN, FGFR2, RPS6KA6, MARK1, PAK1

Column: 41536_2026_496_MOESM2_ESM.xlsx-Cell-based_Kinome_Hek293-Kinase
Genes (141): MAPKAPK3, FER, GSK3A, PTK2, IRAK4, CSK, CDK9, SRPK2, PIP4K2A, NEK4, STRADA, TLK1, ROCK1, SGK3, AAK1, RAF1, MARK3, BCKDK, MAP3K9, STRADB, INSR, MAP2K3, GSK3B, MASTL, CHEK2, ULK2, MELK, CDK7, EIF2AK1, GCK, IRAK2, MAP2K6, MAST4, STK3, SLK, STK33, CDK2, CASK, DGKA, STK16, PIP5K1A, ULK3, CDK16, RIPK2, PAN3, MARK4, PIK3C2A, PI4KB, TNK2, IRAK1, TAOK2, RIPK1, STK10, CDK17, CDK14, GRK2, MTOR, MAP2K2, NEK7, PRKDC, CDK5, ATR, FAM20B, ARAF, NEK9, MARK2, NLK, LATS2, CDK11A, PKD2, MAP3K4, NEK3, MAP4K1, LIMK2, TBK1, MAP4K3, SMG1, PIK3CB, EIF2AK2, CDK12, OSR1, EIF2AK3, STK38L, MAP2K7, AGK, TLK2, STK24, MAP3K6, MAP2K1, SRPK1, CDK4, DCLK2, PIP4K2C, CDK20, CSNK1A1, MAST3, VRK2, NEK8, PIKFYVE, MAP3K1, SIK3, ERN1, SBK1, MET, PLK1, MAP3K21, MATK, AKT1, ILK, MAP3K13, SYK, PDK1, MST1, MAP2K4, SGK1, LATS1, NEK2, STK32C, PKN1, MAP3K20, PAK2, MAP3K5, FRK, MAP3K11, SNRK, MAP2K5, MAP3K3, PIK3C2B, RPS6KB2, RIPK4, MAP4K5, CLK3, ITPK1, ULK1, CHEK1, PIK3C3, AURKB, NEK1, PIP4K2B, LYN, STK11
